Paper: PMC9133558
Source: Rummagene, which extracts columns of genes from supplementary tables. Genes are given as human symbols even where the study used another organism, and not in the table's order.

Column: Table_1.xlsx-Table_S3-Table_S3_Genes_mapped_to_Covid-19_suggestive_significant_loci
Caption: Click here for additional data file
Genes (113): ABCB1 ABTB3 ADAM23 AP3M2 ARMH1 AXIN2 B3GNT3 BACH2 BAG3 BATF3 C14orf132 CACNA1I CCR1 CCR2 CCR3 CCR5 CCR9 CD1C CD1E CD207 CD28 CD36 CD96 CD99 CLEC10A COLQ CPNE8 CTLA4 CXCR6 CYTH3 DACT1 DBN1 DDX1 DLGAP1 DPP9 E2F3 ECRG4 ENHO FCER1A FLT3 FYCO1 GBGT1 GBP3 GSTP1 GTF2B GZMK HBG1 HBG2 HKDC1 ICOS ID2 IDO1 INSL3 ITK KLRB1 KYAT3 LMNA LPAR6 LPXN LRRC2 LRRN3 LZTFL1 MAL MBOAT1 ME1 MED22 MEOX1 MPHOSPH6 MYH1 MYH2 MYH4 NAP1L2 NDRG2 PARP9 PASK PFN2 PGD PLXDC1 PRDX1 PRKCA PTPRN2 RGMB RORC SACM1L SCRN1 SH3BP4 SLAMF1 SLC22A17 SLC4A10 SLC6A20 SORCS3 STAB1 SURF1 SURF6 TAFA2 TBC1D4 TBCD TCF4 TIFAB TIPE1 TRIM22 TRIM34 TRIM5 TRIM6 TRIM6-TRIM34 TSHZ2 TTC39C UBQLNL USP15 WDR59 XCR1 ZFP1 ZNF521

Column: Table_1.xlsx-Table_S3-Unnamed_2; Table_1.xlsx-Table_S3-Unnamed_3
Caption: Click here for additional data file
Genes (114): ABCB1 ABTB3 ADAM23 AP3M2 ARMH1 AXIN2 B3GNT3 BACH2 BAG3 BATF3 C14orf132 CACNA1I CCR1 CCR2 CCR3 CCR5 CCR9 CD1C CD1E CD207 CD28 CD36 CD96 CD99 CLEC10A COLQ CPNE8 CTLA4 CXCR6 CYTH3 DACT1 DBN1 DDX1 DLGAP1 DPP9 E2F3 ECRG4 ENHO FCER1A FCGBP FLT3 FYCO1 GBGT1 GBP3 GSTP1 GTF2B GZMK HBG1 HBG2 HKDC1 ICOS ID2 IDO1 INSL3 ITK KLRB1 KYAT3 LMNA LPAR6 LPXN LRRC2 LRRN3 LZTFL1 MAL MBOAT1 ME1 MED22 MEOX1 MPHOSPH6 MYH1 MYH2 MYH4 NAP1L2 NDRG2 PARP9 PASK PFN2 PGD PLXDC1 PRDX1 PRKCA PTPRN2 RGMB RORC SACM1L SCRN1 SH3BP4 SLAMF1 SLC22A17 SLC4A10 SLC6A20 SORCS3 STAB1 SURF1 SURF6 TAFA2 TBC1D4 TBCD TCF4 TIFAB TIPE1 TRIM22 TRIM34 TRIM5 TRIM6 TRIM6-TRIM34 TSHZ2 TTC39C UBQLNL USP15 WDR59 XCR1 ZFP1 ZNF521
